Paper: PMC5589583
Gene lists read by software from the paper's tables and supplementary files (Rummagene). Names were converted to human gene symbols, whatever the organism studied; row order is not kept.

Column: oncotarget-08-54320.nxml--Gene_Symbol
Caption: using whole exome sequencing (WES), we found that the two were nearly identical (Table **1**)  Shared mutations of myxoid and round cell liposarcoma (MRCL) patient-derived xenograft (PDX) model and the original patient tumor samplePIK3CATET2Exon 7: cDNA: C3809T, protein: T1270IKAT6AExon 17: cDNA: G3937A, protein: D1313NFGFR2Exon 6: cDNA: A868G, protein: K290EExon 7: cDNA: A868G, protein: K290EExon 7: cDNA: A946G, protein: K316EKDM5ABRIP1
Genes (6): BRIP1, FGFR2, KAT6A, KDM5A, PIK3CA, TET2
